Paper: PMC11144468
Source: Rummagene, which extracts columns of genes from supplementary tables. Genes are given as human symbols even where the study used another organism, and not in the table's order.

Column: zwae009_supplementary_data.pdf-2-Unnamed_2
Genes (14): ABCB11, ABCG8, ANXA9, APOB, DNAJC13, DOCK7, EHBP1, EVI5, FRK, GCKR, HFE, MACO1, MAP3K19, MTARC1

Column: zwae009_supplementary_data.pdf-3-Unnamed_2
Genes (16): ABCA1, ATXN2, BRCA2, DNAH11, FADS2, HNF1A, LDLR, MAPKAPK5, MYRF, NYNRIN, PFAS, PLEC, SLC22A1, ST3GAL4, TRPS1, VLDLR

Column: zwae009_supplementary_data.pdf-4-Unnamed_2
Genes (11): BUD13, CMTM6, CSNK1G3, FUT2, HNF4A, LDLR, MTMR3, NECTIN2, SLC22A1, SUGP1, TOP1
